Gene lists read by software from the paper's tables and supplementary files (Rummagene). Names were converted to human gene symbols, whatever the organism studied; row order is not kept.

Genes (23): ADAM28, AKNA, ARHGAP25, BACH2, BLK, CCL21, CD180, CD19, CD27, CD38, CD79B, CLEC17A, CLEC9A, CR2, FCRL2, GNG7, HLA-DOB, MICAL3, MS4A1, PNOC, SPIB, TCL1A, TNFRSF17
Column: Table_1.xlsx-S3-Table_S3_The_gene_sets_for_marking_28_immune_cell_types_endothelial_cells_and_fibroblasts
Caption: and International Cancer Genome Consortium (ICGC) database (https://dcc.icgc.org/) were used as validation sets ( **Table S1**)  Click here for additional data file

Genes (25): AIM2, BIRC3, BRIP1, CCL20, CCL4, CCL5, CCNB1, CCR7, DUSP2, ESCO2, ETS1, EXO1, EXOC6, IARS1, ITK, KIF11, KNTC1, NUF2, PRC1, PSAT1, RGS1, RTKN2, SAMSN1, SELL, TRAT1
Column: Table_1.xlsx-S3-Unnamed_1
Caption: and International Cancer Genome Consortium (ICGC) database (https://dcc.icgc.org/) were used as validation sets ( **Table S1**)  Click here for additional data file

Genes (26): ADRM1, AHSA1, C1GALT1C1, CCT6B, CD37, CD3D, CD3E, CD3G, CD69, CD8A, CETN3, CSE1L, GEMIN6, GNLY, GPT2, GZMA, GZMH, GZMK, IL2RB, LCK, MPZL1, NKG7, PIK3IP1, PTRH2, TIMM13, ZAP70
Column: Table_1.xlsx-S3-Unnamed_2
Caption: and International Cancer Genome Consortium (ICGC) database (https://dcc.icgc.org/) were used as validation sets ( **Table S1**)  Click here for additional data file

Genes (27): ABHD3, AHNAK, AQP3, BMI1, BZW2, CD63, COL4A1, CYLD, ELMO2, FYN, GLIPR1, GSS, IFITM2, ITGB1, ITGB2, KLF5, LSP1, NDUFB9, PGGHG, PKM, SFXN3, SIRPG, SMAD4, STX4, TRADD, VIM, XRCC6
Column: Table_1.xlsx-S3-Unnamed_3
Caption: and International Cancer Genome Consortium (ICGC) database (https://dcc.icgc.org/) were used as validation sets ( **Table S1**)  Click here for additional data file

Genes (21): ACTN4, ADAM12, ADCY9, F13A1, FCER1G, FCGR3B, FGF7, FKBP4, GLUD1, GM2A, GUSB, IL1RN, NOL11, NTRK1, RARA, RNF128, SIGLEC1, TNFRSF11A, TOX4, UBA52, ULBP1
Column: Table_1.xlsx-S3-Unnamed_4
Caption: and International Cancer Genome Consortium (ICGC) database (https://dcc.icgc.org/) were used as validation sets ( **Table S1**)  Click here for additional data file

Genes (27): ATM, CASP3, CASQ1, CAVIN2, CD300E, DARS1, DOCK9, EXOSC9, EZH2, GDE1, IL34, NCOA4, NEFL, PDGFRL, PTGS1, REPS1, SCG2, SIGLEC14, SIGLEC6, TAL1, TFEC, TIPIN, TPK1, UQCRB, USP9Y, WIPF1, ZCRB1
Column: Table_1.xlsx-S3-Unnamed_5
Caption: and International Cancer Genome Consortium (ICGC) database (https://dcc.icgc.org/) were used as validation sets ( **Table S1**)  Click here for additional data file

Genes (25): ACAP1, APOL3, ARHGAP10, ATP10D, C3AR1, CCR5, CD160, CD55, CFLAR, CMKLR1, DAPP1, FCRL6, FLT3LG, GZMM, HAPLN3, HLA-DMB, HLA-DPA1, HLA-DPB1, IFI16, LIME1, LTK, NFKBIA, SETD7, SIK1, TRIB2
Column: Table_1.xlsx-S3-Unnamed_6
Caption: and International Cancer Genome Consortium (ICGC) database (https://dcc.icgc.org/) were used as validation sets ( **Table S1**)  Click here for additional data file

Genes (30): ACP5, AQP9, BTN3A2, C1orf54, CARD8, CCL13, CCL18, CD209, CD33, CD36, CDK5, DBNL, FABP1, FABP5, FADD, IL10RB, KLHL7, KLRF1, KRT80, LAMC1, LCORL, LGALS1, LMNB1, MAPK7, MFAP3L, MINPP1, MPL, RPS24, RPS7, RPS9
Column: Table_1.xlsx-S3-Unnamed_7
Caption: and International Cancer Genome Consortium (ICGC) database (https://dcc.icgc.org/) were used as validation sets ( **Table S1**)  Click here for additional data file

Genes (18): CD22, CYBB, FCRL1, FCRL3, FCRL5, FCRLA, HDAC9, HLA-DQA1, HVCN1, NCF1, NIBAN3, P2RY10, RUBCN, SP100, STAP1, TAGAP, TXNIP, ZCCHC2
Column: Table_1.xlsx-S3-Unnamed_8
Caption: and International Cancer Genome Consortium (ICGC) database (https://dcc.icgc.org/) were used as validation sets ( **Table S1**)  Click here for additional data file

Genes (14): AICDA, CCNA2, CDKN3, CLCN5, ENPP1, FCER1A, FCRL4, MYC, RUNX2, SORL1, SOX5, STAT5A, STAT5B, TLR9
Column: Table_1.xlsx-S3-Unnamed_9
Caption: and International Cancer Genome Consortium (ICGC) database (https://dcc.icgc.org/) were used as validation sets ( **Table S1**)  Click here for additional data file

Genes (20): CCL3L1, CD72, CLEC5A, FOXP3, ITGA4, L1CAM, LIPA, LRP1, LRRC42, MARCO, MMP12, MNDA, MRC1, MS4A6A, PELO, PLEK, PRSS23, PTGIR, ST8SIA4, STAB1
Column: Table_1.xlsx-S3-Unnamed_10
Caption: and International Cancer Genome Consortium (ICGC) database (https://dcc.icgc.org/) were used as validation sets ( **Table S1**)  Click here for additional data file

Genes (36): ADA2, B3GAT1, BCL6, CD200, CD83, CD84, CDK5R1, CEBPA, CHST12, CLEC10A, CLEC4A, CLIC3, CSF1R, CTSS, DPP4, FGF2, GPR18, IVNS1ABP, KIR2DL2, LGMN, LRRC32, MC5R, MICA, NCAM1, NCR2, NRP1, PDCD1, PDCD1LG2, PDCD6, PRDX1, RAE1, RAET1E, SIGLEC7, SIGLEC9, SYNM, TYRO3
Column: Table_1.xlsx-S3-Unnamed_11
Caption: and International Cancer Genome Consortium (ICGC) database (https://dcc.icgc.org/) were used as validation sets ( **Table S1**)  Click here for additional data file

Genes (55): ADAM8, AHCYL2, ALCAM, B3GALNT1, BBS12, BST1, CD151, CD47, CD48, CD52, CD53, CD59, CD6, CD68, CD7, CD70, CD96, CFHR3, CHRM3, CLEC7A, COL23A1, COL4A4, COL5A3, DAB1, DLEU7, DOC2B, EMP1, ENC1, F12, FBXO30, FURIN, GAB3, GATM, GFPT2, GPR25, GREM2, HAVCR1, HSD11B1, HUNK, IGF2, RCSD1, RETREG1, RYR1, SAV1, SELE, SELP, SH3KBP1, SIGLEC10, SIT1, SKAP1, SLC35B3, TBX21, THUMPD2, TIGIT, ZEB2
Column: Table_1.xlsx-S3-Unnamed_12
Caption: and International Cancer Genome Consortium (ICGC) database (https://dcc.icgc.org/) were used as validation sets ( **Table S1**)  Click here for additional data file

Genes (27): ABCA1, ABCB1, ADAMTS12, ANK1, ANKRD22, B3GALT2, C2CD4A, C2CD4B, CA2, CAMTA1, CCR9, CD40, CEACAM3, DRC2, IFT80, IL17A, IL17C, IL17F, IL17RA, IL17RC, IL17RE, IL23A, ILDR1, LONRF3, PTGDR2, SH2D6, TNIP2
Column: Table_1.xlsx-S3-Unnamed_13
Caption: and International Cancer Genome Consortium (ICGC) database (https://dcc.icgc.org/) were used as validation sets ( **Table S1**)  Click here for additional data file

Genes (29): ASB2, BIRC5, CDC25C, CDC7, CENPF, CSRP2, CXCR6, DAPK1, DHFR, DLC1, DNAJC12, DUSP6, EVI5, GATA3, GNAI1, GSTA4, HELLS, IL26, LAIR2, LAMP3, NRP2, OSBPL1A, PDE4B, PHLDA1, PLA2G4A, RAB27B, RBMS3, RNF125, TMPRSS3
Column: Table_1.xlsx-S3-Unnamed_14
Caption: and International Cancer Genome Consortium (ICGC) database (https://dcc.icgc.org/) were used as validation sets ( **Table S1**)  Click here for additional data file

Genes (35): ABCD1, ACTR3, ATP5F1B, ATP5MG, ATP6V1A, BCL2L1, C1QB, C1QC, CAPG, CCL3L3, CCNA1, CD207, CD302, CEACAM8, CLEC4C, HLA-DQA2, NOS2, RAB1A, RHOA, SIGLEC5, SLA, SLAMF9, SLC25A37, SNURF, SPCS3, SRA1, TNFAIP2, TNFRSF6B, TNFSF14, TREM1, TREML1, TREML4, UBD, VNN2, XPO6
Column: Table_1.xlsx-S3-Unnamed_15
Caption: and International Cancer Genome Consortium (ICGC) database (https://dcc.icgc.org/) were used as validation sets ( **Table S1**)  Click here for additional data file

Genes (37): ABAT, BCL11B, C5orf15, CDH3, CDHR1, CLIC2, COX7A2L, CREB3L4, CSF1, CSNK2A2, CSTA, CSTB, CTPS1, CTSD, CYP27B1, DCAF12, DYNLL1, EIF3M, ELMOD3, ENTPD5, FST, GATA2, GMPR, GPR137B, HDC, HDGFL2, HEY1, HOXA1, HS2ST1, HS3ST1, KRT86, METTL21A, MLST8, MYL6B, NAA16, SMCO4, TOGARAM2
Column: Table_1.xlsx-S3-Unnamed_16
Caption: and International Cancer Genome Consortium (ICGC) database (https://dcc.icgc.org/) were used as validation sets ( **Table S1**)  Click here for additional data file

Genes (16): AKR7A3, CYP27A1, DDX55, DYRK2, GPRC5C, GRIN1, HLA-E, IL21R, KIR2DS1, KIR2DS2, KIR2DS5, NOTCH3, PORCN, PSMC4, RPL37A, UPP1
Column: Table_1.xlsx-S3-Unnamed_17
Caption: and International Cancer Genome Consortium (ICGC) database (https://dcc.icgc.org/) were used as validation sets ( **Table S1**)  Click here for additional data file

Genes (16): ADGRE3, DACH1, DAPK2, DEPDC5, FOSB, GIPR, GPR183, GPR65, IL5RA, IRAG2, NR4A3, P2RY14, PDE6C, PKD2L2, RRP12, ST3GAL6
Column: Table_1.xlsx-S3-Unnamed_18
Caption: and International Cancer Genome Consortium (ICGC) database (https://dcc.icgc.org/) were used as validation sets ( **Table S1**)  Click here for additional data file

Genes (23): ACADM, AHCYL1, ALDH1A2, ALDH3A2, ALDH9A1, ALOX15, AMPD2, AMT, ARL1, ATIC, ATP5F1A, C1orf162, CAPZA1, CLTB, CSF3R, INPP5F, LILRA5, PLAU, RAB38, RDX, RRAGD, SLC18A2, TACSTD2
Column: Table_1.xlsx-S3-Unnamed_19
Caption: and International Cancer Genome Consortium (ICGC) database (https://dcc.icgc.org/) were used as validation sets ( **Table S1**)  Click here for additional data file

Genes (33): AIF1, BASP1, C5AR2, CCL1, CCL14, CCL23, CCL26, CD300LB, CD4, CNR1, CNR2, CRYBB1, EIF1, EIF4A1, FES, FPR1, FPR2, FRAT2, FRMD4A, FZD2, GASK1B, GPR27, HK3, HNMT, HRH1, IGSF6, MS4A2, NME8, NPL, RNASE2, SLC15A3, VNN1, WNT5B
Column: Table_1.xlsx-S3-Unnamed_20
Caption: and International Cancer Genome Consortium (ICGC) database (https://dcc.icgc.org/) were used as validation sets ( **Table S1**)  Click here for additional data file

Genes (17): ADAMTS3, ARHGAP15, CMA1, CPA3, CPM, CTSG, EGR3, FCN1, FTL, HSPA6, ITGA9, PILRA, PTGS2, RNASE3, S100A4, SIGLEC8, SLC6A4
Column: Table_1.xlsx-S3-Unnamed_21
Caption: and International Cancer Genome Consortium (ICGC) database (https://dcc.icgc.org/) were used as validation sets ( **Table S1**)  Click here for additional data file

Genes (20): CCR2, CD14, CD2, CD86, CXCR4, FCGR2A, FCGR2B, FCGR3A, FERMT3, GPSM3, IL18BP, IL4R, ITGAL, ITGAM, PARVG, PSAP, PTGER2, PTGES2, S100A8, S100A9
Column: Table_1.xlsx-S3-Unnamed_22
Caption: and International Cancer Genome Consortium (ICGC) database (https://dcc.icgc.org/) were used as validation sets ( **Table S1**)  Click here for additional data file

Genes (20): ACTG1, ANXA5, ASGR1, ASGR2, ATP6V1B2, CD1D, CFL1, CFP, CTBS, DAZAP2, HIVEP2, IKZF1, MARCKSL1, MBP, MMP15, PNPLA6, PQBP1, TEX264, TMBIM6, UPK3A
Column: Table_1.xlsx-S3-Unnamed_23
Caption: and International Cancer Genome Consortium (ICGC) database (https://dcc.icgc.org/) were used as validation sets ( **Table S1**)  Click here for additional data file

Genes (33): AKT3, AXL, BCL2, BST2, CDC5L, CDH2, CRTAM, CSF2RA, CTSZ, CXCL1, CYRIA, CYTH1, DAXX, DGKH, DLL4, DPYD, ERBB3, F11R, FASLG, FCGR1A, FGF18, FN1, FSTL1, FUCA1, FUT5, FZR1, GBP3, GLS2, GRB2, IGFBP5, KANK2, LDB3, LST1
Column: Table_1.xlsx-S3-Unnamed_24
Caption: and International Cancer Genome Consortium (ICGC) database (https://dcc.icgc.org/) were used as validation sets ( **Table S1**)  Click here for additional data file

Genes (44): ADGRE1, BTN2A2, CCDC88A, CD101, CD109, CLEC1A, CNPY3, CNPY4, CREB1, CRTC2, CRTC3, CSF2, FOSL1, FUT4, HSPA4, HSPB6, ICAM2, IL32, ISM2, ITIH2, KDM4C, KIR2DL1, KIR2DL3, KIR2DS4, KIR3DL1, KIR3DL2, KIRREL3, KLRC1, KLRG1, LAMP2, LILRB5, MICB, NCR1, NFATC2IP, PDPN, SDCBP, SLC7A7, SPP1, THBD, TREM2, TSLP, UBASH3A, VCAM1, YBX2
Column: Table_1.xlsx-S3-Unnamed_25
Caption: and International Cancer Genome Consortium (ICGC) database (https://dcc.icgc.org/) were used as validation sets ( **Table S1**)  Click here for additional data file

Genes (17): APOBEC3A, BTNL8, CASP5, CDA, CHST15, CREB5, CXCR1, CXCR2, FFAR2, HAL, INKA2, MAK, MGAM, MMP25, S100A12, STEAP4, TNFRSF10C
Column: Table_1.xlsx-S3-Unnamed_26
Caption: and International Cancer Genome Consortium (ICGC) database (https://dcc.icgc.org/) were used as validation sets ( **Table S1**)  Click here for additional data file

Genes (32): ABTB1, CBX6, CD300LF, DAB2, DDX17, EMP3, ENG, FCAR, GABARAP, GPX1, HIGD1A, IDH3A, IGF1, IL3RA, ITGA2B, KLHL21, KRT23, MAGED1, MSRB1, NUCB2, OFD1, OGT, PDIA4, PHRF1, PROK2, RALB, RETNLB, RNF141, SEC14L1, SERTAD2, SIRPA, TMED2
Column: Table_1.xlsx-S3-Unnamed_27
Caption: and International Cancer Genome Consortium (ICGC) database (https://dcc.icgc.org/) were used as validation sets ( **Table S1**)  Click here for additional data file

Genes (47): ADORA2A, BTLA, BTNL2, CD160, CD200, CD200R1, CD244, CD27, CD274, CD276, CD28, CD40, CD40LG, CD44, CD48, CD70, CD80, CD86, CTLA4, HAVCR2, HHLA2, ICOS, ICOSLG, IDO1, IDO2, KIR3DL1, LAG3, LAIR1, LGALS9, NRP1, PDCD1, PDCD1LG2, TIGIT, TMIGD2, TNFRSF14, TNFRSF18, TNFRSF25, TNFRSF4, TNFRSF8, TNFRSF9, TNFSF14, TNFSF15, TNFSF18, TNFSF4, TNFSF9, VSIR, VTCN1
Column: Table_1.xlsx-S4-Table_S4_The_gene_sets_for_immune_checkpoint
Caption: and International Cancer Genome Consortium (ICGC) database (https://dcc.icgc.org/) were used as validation sets ( **Table S1**)  Click here for additional data file

Genes (38): CCL11, CCL16, CCL17, CCL18, CCL20, CCL21, CCL22, CCL25, CCL28, CCL3, CCL5, CCL7, CCL8, CCR1, CCR10, CCR2, CCR3, CCR4, CCR5, CCR6, CCR7, CCR9, CX3CL1, CX3CR1, CXCL10, CXCL11, CXCL12, CXCL13, CXCL14, CXCL16, CXCL6, CXCL9, CXCR3, CXCR4, CXCR6, PF4, PPBP, XCL1
Column: Table_1.xlsx-S5-Table_S5_The_details_of_immunomodulator_molecules
Caption: and International Cancer Genome Consortium (ICGC) database (https://dcc.icgc.org/) were used as validation sets ( **Table S1**)  Click here for additional data file

Genes (33): IL10, IL10RA, IL10RB, IL11, IL12A, IL12B, IL12RB2, IL17B, IL17D, IL17RD, IL18, IL1A, IL1B, IL1R1, IL1R2, IL21R, IL22, IL23A, IL24, IL26, IL27, IL27RA, IL2RA, IL2RB, IL2RG, IL31RA, IL32, IL33, IL34, IL4R, IL5, IL6, IL9R
Column: Table_1.xlsx-S5-Unnamed_1
Caption: and International Cancer Genome Consortium (ICGC) database (https://dcc.icgc.org/) were used as validation sets ( **Table S1**)  Click here for additional data file

Genes (8): IFNA1, IFNA5, IFNA8, IFNAR2, IFNB1, IFNE, IFNG, IFNGR2
Column: Table_1.xlsx-S5-Unnamed_2
Caption: and International Cancer Genome Consortium (ICGC) database (https://dcc.icgc.org/) were used as validation sets ( **Table S1**)  Click here for additional data file

Genes (24): ARG1, CSF1, CSF2, CSF2RB, EGF, EGFR, EPOR, FAS, FASLG, IDO1, LTA, PDGFC, PDGFD, PDGFRA, PDGFRB, TGFB3, TGFBR1, TGFBR2, TGFBR3, TNF, TPO, VEGFA, VEGFB, VEGFC
Column: Table_1.xlsx-S5-Unnamed_3
Caption: and International Cancer Genome Consortium (ICGC) database (https://dcc.icgc.org/) were used as validation sets ( **Table S1**)  Click here for additional data file

Paper: PMC9582144
